Paper: PMC5640655 (part 2 of 3)
Gene lists read by software from the paper's tables and supplementary files (Rummagene). Names were converted to human gene symbols, whatever the organism studied; row order is not kept.

Column: 41467_2017_1077_MOESM7_ESM.xlsx-Sheet1-Unnamed_5
Caption: plots showing the distribution of the DNA methylation (beta values) in each of the 1**4**  Supplementary Data 4
Genes (656): LPAR5, WBP1L, TMPRSS13, NECTIN4, VENTX, VTCN1, BTBD17, CAPZB, RFX1, METRNL, REEP1, DIP2C, FOXD1, CBLC, CYRIA, CCDC88C, WNT5A, FOXK2, ARHGAP39, IRX3, TNNC2, ARHGEF10L, LRRC17, PHACTR1, NDRG2, EN1, SLC39A2, IER3, ALX4, KIFC1, HLA-DOB, PKLR, MCF2L2, GDF6, H1-1, KLRG1, TRIO, MRPL28, KIRREL3, CRYBB3, TMPRSS5, OARD1, EGFL8, IRX5, CUX1, EFNA3, APC2, SHOX2, SPRR3, ASPDH, KAZALD1, ERI3, TENM2, SLC7A9, UTP25, ADGRF4, SRC, LTBR, LAMB3, BCL9L, RGL3, STAP2, RASSF2, TNFRSF10C, FBXL16, ANK1, FABP7, POMC, GDPD3, ZBTB7C, SFRP2, JSRP1, TNXB, CD6, CCDC167, MACROD1, GRIN2C, ODAPH, SBNO2, AIM2, AKAP12, OPLAH, GSE1, SLC6A5, NRXN2, TTYH3, SRSF3, ZNF513, GCSAML, ATF6B, SPI1, IGF1R, BNIPL, RAMP1, NFASC, MYT1, ZFHX4, PROM2, WNT8B, EDRF1, IFT38, RP1L1, MRPL23, FOXP1, CRYBB1, MRC2, ADGRA1, MAP1A, NCR1, CLYBL, XRCC3, PERP, CADPS2, KRT78, HOXD3, IQSEC1, PPP1R13L, C19orf33, MGAT5B, PAX6, ABRACL, TNS4, IL36R, SP9, ID2, FBXO2, A2ML1, SPATS2, GAD1, MYL2, WIZ, INHBB, MYO16, FERD3L, CNR2, ARSB, RNF220, USP42, GNG4, FOXP4, SLC15A4, HAND1, DGKG, ARHGAP25, C1orf210, CORO2B, AKAP6, ACOT7, PTPRN2, HAND2, AGAP2, HNF4A, KRT5, DENND3, FRMD4A, TCIRG1, GPR153, SYNE3, MACF1, SUN1, ERLN, ILDR2, MSLN, SPRED3, NR1H3, SLC12A7, SERPINE1, ARID3C, MAPK8IP3, MAD1L1, SKOR1, ONECUT2, TRIT1, LTBP3, ADM, SCG3, SCNM1, TIAM2, GATA1, COL1A2, STK38L, SCAND3, ANKFN1, CST7, GRIP1, CRYBB2, KDM6B, OPCML, RGMA, ADGRL2, CAPG, RHBDF1, APBB1IP, KCNK12, PDE7A, SMIM35, FBRSL1, COL23A1, CD300LG, ASCL2, SLAMF8, KRT19, FOXC1, TAP2, MYO1D, PGBD5, HOXC12, TBX1, BCL7A, EVX1, SBSN, SYT8, TUBB2B, AHNAK2, CNKSR1, ZNF217, C19orf25, HOXD13, CAMK2A, CXCL17, NMU, ADGRA2, ARHGAP15, TAGLN, NOTUM, CPLX1, WNT6, MSRA, CYTH3, ZFP36L1, FAM53B, JARID2, GABRP, AGER, MTUS1, FOXN3, DIO3, KCNK9, KRT80, CAMK2G, CFAP46, COL4A2, MFAP5, PTDSS2, CRACR2B, KRT8, ACOX3, MUC15, CACNA1C, SMAD3, IL36RN, AGO2, NCKAP1L, GTPBP4, RASAL2, PYDC1, MAFA, PLEC, CASQ2, GNA12, INPP5B, AIF1, PRDM16, RIT2, C15orf62, CHLSN, EPB41L1, RCN1, TBX3, ADGRE3, MED12L, VWA3B, EMP1, CASP8, CASR, MGRN1, CELF2, TNNC1, LRPAP1, ECEL1, TFAP2A, WWOX, HLA-DPB1, QPRT, ACAP3, PEX10, GSDMC, RHOD, DTNA, SGK1, EMILIN2, SYNGAP1, CYP2C18, MYH3, PITPNM3, TBCD, HSPA2, C11orf21, DRD4, OTOP3, TIMP2, TRIM2, HTR2A, LMX1B, FAT1, NCOR2, HOXC10, OSTM1, ALDH8A1, CIRSR, SHISAL1, TRIP6, RASGRF1, ABR, KRT23, TGM1, RADIL, HOXB1, KIAA0930, NAT16, CTSE, TRIM5, EP400, TNNT3, SATB2, TNFAIP8, SEC14L1, NR2F2, SFN, CPZ, TAFA3, DLG2, BANP, AGRP, CLCNKA, NDRG1, NEDD4L, YWHAG, DHRS3, SLC7A5, ELN, LRTM2, MYT1L, ZSCAN10, UNC5B, SMYD1, EXOC2, DLK1, POU3F2, FNDC9, IRX1, S100A16, EIPR1, PRRT1, ABCC2, PAX3, LRRC32, YPEL5, LAMA3, TREML2, TRIB2, ADAP1, TRIM39-RPP21, ASPSCR1, PKP3, CD200, MAP7D1, FMNL1, PRRC2A, TMPRSS12, ZBTB18, CD59, CACNA1H, TMEM51, ELAVL4, PTP4A2, TRPV1, BIN2, LTBP4, TM4SF19, INAVA, STS, THRAP3, SLC25A22, SLC41A3, TRPV3, AGR2, ABLIM2, COQ8A, FOXK1, CASP10, SHANK2, RPL13A, VARS1, CA14, HOXD9, TUBB2A, HUS1, ZNF750, BSCL2, NR3C1, HSP90AA1, GAS2L1, HDGFL2, HOXA5, NPY, ELMO3, CDH10, ITPRIP, CCND1, FOXA3, FLRT2, WDR33, FCMR, RBBP8NL, TLL2, ACTG1, ADA2, KCNQ1, TRIM40, KRT16, PPFIA1, CFAP43, NAXD, CTBP2, WDFY4, KRTAP2-3, KLHDC7B, TMEM106B, COL1A1, CAPS, CALHM3, CCDC177, BCL3, GAREM2, KSR1, GATM, ACVR1B, TSPAN4, NFE2, LHX5, OXTR, RFLNA, NHSL3, KLF1, NKX6-1, CFAP73, ZC3H3, DPCD, KRT4, TLR1, CDK2, ALPK1, AFAP1, PCNT, KRT13, FES, CUX2, CD58, CSDC2, ARHGEF10, HOXA2, HPSE2, HES1, WNT11, BAHD1, RNF222, AGAP3, CERS4, DAPP1, SLX9, SLC16A11, FOS, PXN, SLITRK1, AGAP1, B4GALNT1, TBX4, ABAT, ABCC4, PTPRE, TRIM71, COPZ2, BRINP2, PAX2, UNCX, VKORC1L1, PLA2G4F, EHD1, SLC22A2, SOX15, SHH, U2AF1L4, CDKN1A, C2CD4D, COL18A1, PLCH1, TAP1, CDX1, STC2, TRIM38, PITPNM2, RIPOR2, SECTM1, JRK, GIMAP7, ALDH3B1, HPS4, ARHGDIA, SP140L, CTSZ, HERC2, HSD17B8, CCN4, AACS, UPK2, WT1, SMIM5, CARS2, GABBR1, DOK7, RUNX1, MYO7A, PRR5, BTBD19, ASZ1, CRISPLD2, PACRG, FGFRL1, SOX17, LRRFIP1, MAFK, SREBF1, SLC45A4, NPL, TFAP2B, HRH1, FOXO6, GJD4, PLEKHG6, RPTOR, IRF7, ZFPM1, LY6G6C, TFR2, UBASH3A, LBX1, SP100, SLC9D1, B3GALT4, ACSS1, NR2E1, SNAI2, ACKR3, RIPK3, CEACAM19, KRT6C, HCAR1, KLHDC7A, LY6G6D, KRT24, SIM1, RGL2, KCTD5, PLEKHG7, TNFRSF1A, CCT3, CIT, BMF, SYNGR1, GRID1, P2RY6, BAIAP2, S1PR4, D2HGDH, FXYD3, HDAC4, QTGAL, C2orf80, TRIM34, TMEM212, PSCA, PPP2R2D, LMO7, GAK, ADAM15, TINAGL1, IFFO1, SORL1, CDH3, PIK3CG, IGFBP5, ARID1B, HELZ2, SLC16A5, LINGO1, DYNC2I1, EBF3, MYF6, ADCY3, ENDOV, HLA-DMB, CANT1, TP53AIP1, VAX1, LRMDA, FOXF2, ELF5, AXIN1, GUCA2A, PSMB8, DOK2, SYN3, KCNN4, RAX, PDX1, SLN, THEMIS, TCERG1L, FEZF2, KRTDAP, ITGB6, IL3, DCBLD1, GALNT9, IRX4, HLA-A, HOXC4, RUNX3, PKNOX2, DYNLT5, PAX1, ACER1, MGMT, GNPTG, EPB42, PXDN, HOXC13, HEXD, SH3BP4, SP5, HTR1D, COL16A1, PRSS27, MORN1, EVX2, SIX1, CMIP, GJB6, MBP, DUOXA2, BNIP3, ZBTB16, TRIM29, HOXD10, MARCHF3

Column: 41467_2017_1077_MOESM7_ESM.xlsx-Sheet1-Unnamed_8
Caption: plots showing the distribution of the DNA methylation (beta values) in each of the 1**4**  Supplementary Data 4
Genes (2125): PNLIPRP3, TMC8, TDRD10, C14orf39, KRTAP8-1, DRGX, RETNLB, PCDH19, LHCGR, FAM178B, RACGAP1, ZNF518B, HOXD1, HPS4, CHAT, TMEM200C, NKX6-3, AIM2, CACNA1E, MNX1, HAND2, OR7C2, DRAXIN, GRM7, SSTR1, CHRNA2, KRABD3, SPACA1, ETS1, LILRB4, ITPK1, CDH23, ICAM4, PAGE4, TAC1, CAPG, SPATA33, DMRTC2, EVX2, ARHGAP45, KIF2B, LIPJ, NFAM1, NOTCH4, PRSS55, CLDN5, SPAG6, TAGLN, TAFA2, MSRA, PRAME, NODAL, DRD4, HOXA3, LSP1, VENTX, GALNT13, MSANTD1, GARIN6, IHH, SOHLH2, NTN4, FBRSL1, COL4A1, GMDS, NPY1R, PKP3, CR2, CROCC2, GPR68, TSNARE1, ARHGEF4, ARHGAP39, HERC2, PTP4A2, ZIC4, ST8SIA5, FAT1, ZSCAN1, ZNF354B, NUDT10, FAM53A, CBLN4, RPH3A, TUBGCP3, ZNF135, ADORA2B, OR2H1, DNMT1, ZAR1, CPA6, GRIK3, CARD11, AMN, RBFOX3, LIMCH1, CTTN, PRR15, KLRG1, DHX16, KCNJ5, CCNT1, LPAR5, DDAH2, DBX1, AP5Z1, SURF6, TRIM26, ABCA13, TBX20, RASAL2, MYOD1, USP7, NXPH4, ARMCX4, KHDC1, VWA2, SLC25A52, OLIG3, VWC2, CHD7, AMN1, CELF4, DGCR8, JSRP1, KCNQ2, OCIAD2, SPRN, NOTCH3, CCL24, OR4B1, AOC1, CRISP2, PODNL1, TFAP2A, GNG4, SECTM1, EOMES, GNA14, HOOK2, ST7, ATP11A, GAK, NR5A2, RNF175, HOPX, PNMA5, KIAA0513, ALOX15B, GZMB, SHOC1, ZNF579, ANK3, PCDH10, NDRG2, FUT9, MOCS1, FOXK2, TCF3, CSMD2, ZMYND10, RGL2, RHPN1, HOXC6, CRP, NME5, FBXL16, C1S, MTNR1B, NOL4, SIM1, FEZF1, DES, CSPP1, GALNS, FIP1L1, GPR50, GABRA1, CASS4, C5orf58, HES1, HLA-DRA, ACP7, CBFA2T3, SPEG, PGLYRP2, HSD17B12, KRT8, LTK, BAG6, SLC12A8, CADPS, BAHD1, DUSP22, ACCS, NCKAP1L, HLA-DPB1, ATF6B, CLDN9, AIF1, OR1A1, PCDHAC1, LRRC4C, DLX2, SPIRE2, ZIC5, TMEM177, ITGA7, C1orf94, CD1C, POMC, CPLX2, REC8, EMX2, LEKR1, KRTAP6-2, MROH5, TPGS1, HMX2, PXDNL, TBX4, GFRA1, AFF3, ZNF280A, MGA, SLC25A31, SEMG1, SGIP1, MYO1F, TAL1, STARD13, POU5F1, CFL1, LYPD5, UNC5A, FAM171A1, PLXDC1, GPR142, PITX1, MC3R, CXCL6, KRTAP22-1, NAALAD2, DPYSL2, PRR5L, OR13A1, NEURL3, SEPTIN9, LRRC72, EP400, FLRT2, JAKMIP3, FOXE1, EMX1, NRN1, METRNL, G0S2, ASAP2, MAGEE2, ATP13A5, MID2, OTOS, TMEM132C, PRPS1L1, SEMA3D, MYT1, CHD5, SLITRK2, PTPRH, NRBF2, PRDM13, NKAIN2, NHS, C6orf15, GPR135, KCNAB3, PAX6, CD40LG, SNTG1, NOL3, TECTA, JAKMIP1, UNC13A, BLCAP, FOS, MT1M, POFUT4, ZBTB18, IRX4, HSF2BP, FAM20C, COL5A1, ANKRD30B, COX8C, GDA, ONECUT2, ZHX3, CNTN1, SULF1, IFITM2, CREB5, ZFP57, GBX2, SLC20A2, PDX1, FRMD3, BRINP1, NAA11, EGR4, PTX4, PLEKHG3, CDH9, ACSM1, MARCHF11, NKAIN3, MUC5B, TSBP1, NPM3, PCDH8, PRR18, RYR1, NLGN3, OR10G9, MAEL, SLC5A8, TF, LEP, GYPC, SCAND3, NKX1-1, HIC1, MAGI1, OR10C1, CDH13, ZNF792, TCF21, EFHB, PPFIA2, NUTF2P4, PCDHAC2, FOXL2NB, EPS8L2, HORMAD1, TMUB1, ZBTB20, KLHDC4, MKRN3, AKT1, CD79B, OPRD1, FLI1, NR1I2, SP5, SLC39A12, CPZ, AGAP2, PNPLA1, NOL6, PRMT8, ALDH3B1, ZFHX4, CBX8, OR5A2, S1PR4, GPR156, LHX4, KCNIP1, PDPN, PDE11A, LYPD1, ARHGAP4, PLEK, SLCO6A1, DKK2, MAGEA4, OR1I1, MYH14, ENDOV, COL24A1, ABCC5, SRRM4, ZNF469, ME1, ASCL1, MOB3A, CORO1B, ZNF175, FGF2, CUX1, SMOC1, ARHGEF37, ONECUT1, CETN1, FOXA1, HK1, HDGFL3, ADGRA1, PDXK, ITGAL, NFATC1, DCHS2, IL22, MAGEH1, GABBR1, FAM107A, NDUFC1, CARMIL2, NALCN, NR2F2, CSMD3, BEST1, CD83, PEAR1, PRICKLE2, WFDC12, MYF6, DUSP2, USP29, TCHH, FAM181A, SLC41A3, OR10A4, SDCCAG8, CFAP298-TCP10L, ZFR2, TJP2, IFIT2, MAP3K11, ZSCAN10, BIN2, SMYD2, SP100, RTN4RL1, AGRP, RNF19A, SOX15, FAM124B, CD37, RFX4, KCNK4, TIAM2, LRIT2, TNFRSF8, CYP11B2, BTBD17, NCBP3, VPS26C, KRT3, AGBL3, RASAL1, OR1M1, CHRNA7, CTSZ, STRA8, CERS6, LOX, GAPDHS, ESR2, WWOX, SLC45A1, ALOX15, PPP1R2C, C3, MFAP4, NOX4, SYMPK, JPH3, COMT, CCDC144A, PTPRU, KDM2B, EBF1, KCNB2, ADAMTS17, ADRA2A, AMZ1, SP9, PISD, IL3, ANKMY1, TBCA, WIZ, RASA3, B3GAT1, PDGFRB, HOXD13, EHD1, CALCA, DNAH7, CD200, NXPH1, ZNF154, DLGAP2, CRCT1, VWF, PITX2, ARNT2, NPY, SKIDA1, MAGEC3, RNF166, NUMA1, PRDM16, TMEM106A, OXT, SLC16A2, CLEC14A, PRSS35, NEUROD2, CFAP107, TNK1, ADD2, RSPO4, SLC22A12, SCHIP1, SLC12A5, PCDHB15, CYP27B1, ROBO3, BMERB1, SPINK7, HPN, WIF1, RFX2, CIDEA, FGF8, SULT1C4, ACTRT2, CXCL5, TNXB, UNCX, ATG9B, PEX5, LPL, CAND2, PTH2R, CCNO, GTPBP4, ALCAM, TCL1B, IVL, CRYBG1, GABRD, IQSEC1, HES5, PSMB8, ZFP36L1, KIF7, FAM111A, TULP1, CD34, ANTXR1, SLC7A8, SKOR2, BAALC, MMP25, OSR1, RP1, TINAGL1, ASTN1, EPB42, SHH, KDM4B, WNT10A, STAC2, BRSK2, HSPB6, EPHA5, FGF14, ASB9, FGF12, DDR1, STK3, DCC, LCE1A, RSPO2, APBA2, MTARC2, TSPEAR, PRRX1, SYTL1, DDX43, AFAP1, HLCS, GAD2, CTSE, SORCS2, OR5V1, ST8SIA1, RNH1, MEIS2, OTX2, NGB, PLEKHA6, FOXF2, QTGAL, EDIL3, SLC16A11, MXRA8, KLC1, GRXCR1, KCNH5, GSX1, ASPDH, CDK2AP1, PNPO, EPHB1, MAS1L, PCSK2, BEX5, ARL9, FOXD1, TRIM10, TM4SF19, TAS2R40, SUN1, COL25A1, PNPLA5, C19orf12, SYT8, EDRF1, U2AF1L4, FRZB, KLC4, JCAD, PPP2R5C, TAFA5, FZD10, TNFSF11, SLC26A1, IFITM10, AHSG, OSTM1, ISL1, CAPN13, PENK, CADM1, DOK7, CELF2, PCDH15, PIK3R1, MORN1, PRDM2, MRGPRE, GCA, YWHAG, TRIM38, MT1H, SOX7, DNAJC6, APCS, LRCOL1, EZHIP, EGFLAM, SOX3, HMGCL, BDNF, VGLL2, FOXD3, DLK1, PCLAF, OR11A1, TNFRSF1A, KIF25, FOXP4, FRMPD4, CYP7B1, CAPS, PRRG3, FLNC, LDHC, CARS2, ANGPTL2, ANKRD29, ACAP3, PCDHB1, IGFBP3, LACTBL1, TTLL3, COL26A1, PLCH2, CHRND, PANX3, TLR3, NKX6-1, LDHD, AGO1, MDC1, DPP6, EMILIN1, MKX, CYP24A1, ANKRD45, IL12RB2, NPL, SLC9A3, ZBTB45, INS, ZNF385D, LELP1, FAT3, BANK1, TMEM151A, WIPF3, PTPRR, ABCC9, CALCB, ARSJ, PROX1, DCD, OR5AU1, ACSF3, DEFB123, FOXN3, MYT1L, RAPGEFL1, FLCN, BAIAP2L1, CPT1A, OTOP2, ACTA1, SCGB3A2, SLC45A4, OR4D1, HOXD3, IRF4, ZBTB7C, SLC46A2, DHRS4, LINGO3, MTNR1A, RCSD1, FGF13, IRX1, FOXG1, OR51A7, GRM4, VKORC1L1, SOX5, TPO, SCGB3A1, GJB6, CYP2E1, BMP4, ADCY4, INSL6, SHOX2, ABR, DYNLT5, IVD, CYP19A1, TSPAN4, GPR143, BTNL2, SLAMF8, RHOBTB3, CTPS1, THY1, CHRM2, ANKS1A, BNIPL, TP73, PDE6B, ESX1, PRB4, AGAP3, GAREM2, MUC6, MUC2, ADAMTS8, PRKDC, CCKBR, CD8A, BRINP2, SLC44A2, CDH20, AMH, ARMC3, SLFN11, ZNF831, RXFP3, FERD3L, GABRA5, TBPL2, OR10G2, GAL, GPR27, TEX29, INSYN2A, MT1E, KRT5, ADGRD1, RCVRN, KEL, NUMBL, SH3TC1, TFAP2B, ANKRD23, PGK2, KCNG4, NFIC, TMEM161B, KIRREL1, KCNH4, GPR39, TACR1, CNTNAP4, DCPS, PPP2R3A, SH3YL1, GPR158, TWIST1, CHST4, KCNK9, LVRN, SCUBE2, OR6X1, DPYSL3, MPL, GORASP2, SLC30A3, CMKLR2, SLIT2, BTBD2, NKX2-5, RAPGEF5, INPP5J, CYP1B1, COL11A1, LOC441239, LTBP4, RAD51B, CRYBB2, CNR2, REC114, REG3G, KLHL6, FEV, ARL5C, TMEM17, DYSF, CBX5, IL34, CHRNB2, MYOZ3, APOBEC3A, LCE6A, NDST4, SLC2A3, LMTK3, TNFRSF11B, AJAP1, ICAM5, SPACA6, H3-4, MAGEB1, CAB39L, AEBP1, KRT2, TRIM2, CUX2, MAD1L1, DMRTA2, LMO3, PEX10, SLC39A7, IGSF11, GRIK5, SCIN, NKAPL, DPYSL4, DEFB115, DCHS1, OR14A16, DSPP, TBC1D16, HLA-DQB2, SLC5A4, ARHGDIA, XKR4, MMEL1, AEBP2, LIMS2, GABRG3, XRCC3, PANX2, KAZN, SASH3, SPHKAP, CEACAM19, GPR150, ALPK1, CCL1, KLK2, CLRN2, FAM110C, TRPA1, PPP4R3C, JAK3, LTB4R, CACNG5, ARHGDIG, CATSPERE, SLC2A2, ADGRL2, QPRT, RAMP3, CCDC167, SPO11, DNAJB6, HTR4, CPEB3, ADAM32, KCNK10, CA10, FAM174B, KSR1, CASKIN1, HTR1B, TAP1, BCL3, HDLBP, UCHL1, AMPH, PMEPA1, SH2D6, CLCC1, IER3, LY6H, KCNA4, CAMTA1, PRKAR1B, FRMD5, MOG, SLC11A1, CLDND1, ATP5MC2, PRKCZ, DCAF10, DLX1, PRAC2, LZTFL1, SLC24A2, RPL10L, ZPBP2, TPST1, PITPNC1, KRTAP24-1, ATG2B, CASR, IGSF21, DAB2IP, CPLX1, HCLS1, ANKRD13B, SLC7A14, PLPP2, ERAS, NKX6-2, OR4S1, ALOX5AP, PTPRO, PCSK1N, OVCH1, PAX7, DUSP23, PPFIA4, LRRC20, MAMSTR, PDZRN4, MRPL23, BDH1, HTR6, UCN, MCF2L, SORCS3, LSM4, ZFPM1, SALL3, BCL11A, CWH43, SLC18A3, RBM24, EVX1, CFAP74, VMO1, HTR1D, GRP, LRRC4, CSNK1G2, FUT3, KNDC1, DNMT3A, DPYS, LCT, PIMREG, SLC6A18, CACNA1H, DMRT2, ARRDC4, LMTK1, COL18A1, XIRP2, SLC2A9, JHY, BRDT, PLK5, GABRA2, GPX6, SCGB1D1, NHLRC1, TFAP2D, PPM1F, KCNJ3, EXD3, PKP1, KRTCAP3, PCNT, TBC1D30, NRG3, AP2A2, CD300LG, HTRA1, WSCD2, ATCAY, KCNQ1, TSPOAP1, GPR101, ATP4A, PRLHR, DENND1C, EPHX3, FLT1, DGKZ, FAM174C, NLRP5, PPM1H, ARHGEF17, SBNO2, ARX, TH, IQCE, DEFB129, CACNA2D4, RPN1, ERICH1, TNFRSF12A, JPH1, MECOM, SLC12A7, ANKRD44, INPP5A, NEFM, TMCO5A, LNX1, TSPYL5, TNNI3, COL11A2, TMEM71, MACROD1, TCF7L2, POU4F3, KIAA1217, B3GALT4, SDK1, ZFP36, UNC5D, CASP4, KLHL34, COL21A1, GSE1, ZNF536, NEK10, ASAH2, NAV1, NFASC, SLC15A3, POU2AF3, ID2, NAGS, ARHGAP6, TEX11, LBX1, PTPRS, ZIC2, KLHL26, GPC6, B4GALNT4, SHANK3, VWA5B2, SNX12, YBEY, PHOX2B, LRCH2, MPO, ADA2, CMTM3, ADAP1, SBK1, OR2H2, GPR153, TBX15, DUSP9, WNT5A, GRK4, BARHL2, HHIPL1, HLA-A, PCDHGA8, PEX19, KLHL14, PTPRN2, OSR2, CCNP, PCSK9, DDI1, PPP1R17, DEF6, GGN, TAS2R38, MACROH2A2, ZNF442, CAMK2A, IRF7, PRDM12, LSAMP, MAGEA10, PRXL2A, LDAH, TRIM29, RASGEF1A, NRN1L, ACSF2, TFR2, THRAP3, MAB21L4, IL17A, SLC39A4, BCOR, GRPR, MAGEA8, GEM, LINGO1, TRIB2, RCN3, LIN28B, POU2AF2, RGS22, ZFP90, CHST8, FAM89A, SPATA19, HLA-DPA1, MGAT1, DMRT1, PCK2, PHACTR1, FSTL4, PRELID3A, CA13, ST18, HTR2C, GPR35, TMC1, GJB2, FAT4, GALR1, PLEC, SLCO3A1, ABCC4, KLF6, TMIE, CMTM2, MS4A13, SV2B, UBASH3A, CD22, MICA, MYO1D, COL4A2, CAVIN2, POU3F4, VSIG8, ACTC1, NR0B1, WDR86, TMEM132D, MICALL2, ECE2, IRAK2, KCND2, SLC5A7, EPHB4, ATP2B2, FOXO6, PTF1A, CST6, CD38, NLRP10, CRHBP, KCNAB2, APLP1, RNF220, VAMP5, EFCAB10, PRR20G, ZNF513, GLT1D1, C1orf35, SIX6, RGMA, WNT9A, ALKBH3, TRAF3IP3, CDC42EP4, BFSP2, ALDOA, C12orf42, APLN, GDF7, MESP1, SPOCK2, PLXNA4, FOXRED2, TTLL10, GAL3ST1, SOX17, NUAK1, MMP26, SOX1, SEMA6B, MAST4, IL22RA2, MTMR11, NR1H3, PTGER4, PDE1C, SYNPO2L, ZC3H3, PDE8B, SOX14, SIX3, CBX4, GRIN2B, SCN7A, NFKBID, NAT16, COL4A6, POLR1C, ZNF35, PRKG2, LRRC8D, CAV3, SKOR1, NEU4, C3orf22, OR6K3, ADGRB1, VGLL4, PDCL2, SLC22A23, ISL2, OR14J1, OSM, CACNA1D, NOL10, CWC22, IL1RAPL2, PRAC1, FAM180A, MATN4, ECEL1, GRIA2, PIK3R3, GABRB3, PNPLA7, MEGF6, CPAMD8, HLA-DRB1, SCARB1, TRIM31, ARID5B, TRPV1, LRFN2, TRIM66, SYNGAP1, OR2G2, KIF13A, WRAP73, FAM43B, ACTR3B, MTUS2, XAF1, XKR6, EIPR1, BTC, BHLHA9, WNT2, RASAL3, MTMR6, SGCE, HGFAC, SLC67A1, WDR33, CABIN1, OR10G8, MCCC1, TTC23, FOXB1, CDH11, HSP90AA1, AKAP6, SEMA4C, GALNT14, PYCR1, FFAR2, COL6A3, SCUBE1, TEDC1, FOXB2, ZFP36L2, OTUD6A, SLC6A5, RBM27, COL6A1, LDLRAD4, LRAT, KCNG2, HMX3, SCAMP4, FLT4, ARHGAP9, KLHDC7A, LAT, OARD1, NNAT, RSU1, ARMCX2, ZSCAN18, LRRFIP1, LZTS2, SRC, ERICH3, REG1A, HRNR, PAK5, MAP4K3, COL2A1, SLC16A5, GSTM5, AIFM3, KIAA1614, GCNT2, ARAP3, TTC33, TBXT, ZNF185, TTBK1, OR9G4, ADCYAP1, RHEB, SLC9D1, GPRASP3, GRIN2D, RALYL, NELL1, GP5, DENND2B, APOB, PIEZO2, SEMA5B, GPR26, MCIDAS, RXRG, PLPP1, LTBR, COQ3, DOCK10, USP6, C1QL3, TLX1, PIK3CG, ECRG4, RPF1, SFMBT1, AHRR, BRD1, EBF2, MAST1, HCRTR2, MMP17, ZAP70, FES, ONECUT3, ZNF563, ENPEP, SDHAF1, H1-1, BNIP3, PPP2R2D, RARB, GRAMD2B, MEOX2, LOXHD1, REEP1, GRM2, RCN1, CDKN1A, IRX5, SCGB2A1, DNAH10, TRIM40, RBM11, BEST2, SYT6, GJA3, ATG16L2, MXRA5, PDZD4, SLC26A5, SLITRK1, PHOSPHO1, ALOX12, CCDC81, OR51A2, ST14, MEIS1, IFIT1, TRIP6, AGAP1, CD5L, ZNF148, KBTBD11, FBXO39, SFN, NHP2, EDARADD, CRYGN, OR5H6, TKTL2, ASB18, SLC44A4, NME8, NLRP8, MSLN, MUC4, SP140L, PCDH7, BGLAP, TRIM15, NKX3-2, GP9, TRIM67, KLF1, IFFO1, ASIC2, PJA1, OR52B2, SYNPR, PDE9A, HECW1, KCNIP4, F10, CYTH3, RPRM, RNF207, PRDM8, BEND7, LCNL1, NLRP14, DRC5, EFNA2, SLC35C1, RIMS1, TCAF1, XAGE3, OR6K6, PROP1, CACNA1I, SPOCK1, FGF11, PAX5, ZNF709, DPPA2, ALOX5, PRR5, SHROOM1, OR1A2, GNE, GRK7, SERPINB5, FSCN2, UBE2U, LRRC4B, TRPS1, ABLIM2, DKK4, OBSL1, CDH4, ADARB2, SORL1, OR12D3, LHX9, PKLR, C2CD4D, ANO9, METAP1D, SMOC2, AP3B2, MS4A3, ARHGEF9, DPPA3, KRT85, POU3F2, GRIN2C, TCP11, MYG1, MAGEB2, TEKTL1, OR52W1, BPIFC, SULT4A1, GDAP1L1, PCDHGB7, CHI3L2, SIK1, KRTAP17-1, SERP1, FGF3, NAV2, HLA-DOA, SPPL2C, PDILT, EPHA4, PRKD2, PPP1R16A, TRH, MUC5AC, KHDC3L, SOX30, KIAA0930, NUDT12, CSMD1, TNFSF13, INSC, EFNA5, CCDC177, PARD6A, LAIR2, GPRC5B, NTM, MREG, DYNC2I1, CT83, ERFE, IGF1R, UBE2F, MOV10L1, HHEX, TBR1, FAM149A, MBNL1, TFAP2C, SLC15A1, CCDC9B, RBFOX1, PRDM9, ZNF311, ZFP92, MYO16, ZNF532, MRC2, C11orf21, SPACA7, BSX, DUOXA1, ZCCHC14, GALNT17, PCDHGA12, GCSAML, SLC6A9, BEND4, PCSK4, SEMA4A, RIMBP2, HAND1, ZNF263, PWWP2B, ST8SIA3, PAX1, NRXN1, NTSR2, RESP18, ACKR3, APOBEC1, CHRM4, CCNA1, STK32C, PCGF3, DOK2, FOXK1, SLC6A3, RTP1, CAMK2B, HLA-DQB1, MGMT, IRF2BPL, SMYD1, TRIM60, GTSF1, VWA3B, TGFB1I1, SPP2, GATA1, CRYGD, VIM, FMNL1, OR2W1, STX2, PCDHA12, DCBLD1, CD9, GFAP, APC2, UGT3A2, MIB2, BTNL9, TRIP13, FGFRL1, KLHL1, ZFPM2, SALL2, PRKAG2, GADL1, CHRNA4, SLC9A1, TNFRSF10C, GPX7, SLC22A16, ANKRD33B, KCNF1, NPR3, TVP23A, FAM124A, ELFN1, TLX3, NOG, CDC42BPB, SLFN13, CLN3, SOX11, SCN4A, SLC38A4, BRSK1, SHANK2, DSCAML1, RNF212, PRB3, SCRT2, ROBO2, WDFY4, SLC8A2, VAX1, CIART, CPNE5, KIRREL3, SOX9, ARMCX6, NEUROG2, MAT2B, OTP, IL12RB1, RHOD, GABRG2, CH25H, MYH1, CCDC150, CDCA7L, ITGA8, ZDHHC24, OR2I1, KBTBD12, ZDHHC15, ESR1, METRN, ZNF396, PCDH17, GPR25, RAB40B, ACTL9, ZNF177, PI3, CEACAM18, THSD7B, GRM3, PLA2G2F, PWWP3A, MLIP, SLITRK3, BOLL, ATP2A3, TMCC1, HLF, BRINP3, EPPIN, ESRRG, AXL, ZC3H12C, NMUR2, HSPA2, TERT, CFAP73, CACNA1B, HELZ2, TNNC2, ZNF660, THAP3, CALCR, CBLN1, CILP2, MSX2, ATP10A, ELAPOR1, ZFYVE28, PYGO2, CCDC185, CFAP46, HLA-DQA2, SIRPB2, ANK1, NRTN, TCEAL3, SCP2D1, C1orf216, CD6, AKR7A3, SPATC1L, CLCA2, SLC35F3, DSCAM, NALF1, CMTM7, AXIN2, PFKFB3, DNAH17, KPRP, KASH5, TBX18, BCL11B, PTP4A3, CAPN2, NLRP3, PTPRZ1, PREX2, MUC21, TMPRSS5, SEPTIN5, ZNF662, SPATA16, HOXB1, DLGAP3, IRX6, GPR132, ZIC1, TMEM204, EDDM3B, CPXM2, FAM135B, OR5W2, TBX3, INPP5D, PROK1, GSTO2, TMIGD3, SYNGR3, ARHGAP22, CARNS1, FAM184B, ADPRHL1, RPS6KA2, MCF2, OTX1, SIX1, ASIP, CABCOCO1, SNCB, GALNT9, CYP2J2, DPPA5, IFT27, GRIK4, CYP27C1, SPIB, IRGC, CACNA2D3, ALPL, MSX1, ATP6V1B1, SLC16A7, PRR35, NAXD, CSTA, GDF6, EN2, BPIFB6, SLC7A5, HSD17B4, LCE3E, STMND1, EFCC1, AMER2, PPM1N, TMEM233, COL7A1, PCDHGC3, MAB21L2, TCF24, WNT11, THAP12, TMEM121, FTHL17, NCR1, ACTG1, TBX5, PARP10, CYB5R2, ALOX12B, GPR75, POM121L2, PTPRF, SIAH1, USP35, AR, PARK7, GALNT2, OPCML, HDAC7, PPM1L, CCDC62, CDH3, ACOX3, GAP43, OCA2, CCDC116, FZD1, TRAPPC5, NEDD1, MPIG6B, ZBTB16, NR2E1, GRIA3, KCNT1, LHX3, HAPLN1, SLC7A3, EBF3, TACC2, ESYT2, PRRT1, HDGFL1, ADGRG5, HPCAL1, GYG2, PPT2, AQP12A, NKX2-6, CCDC88C, RHBDF1, NR4A2, NLRP12, LRMDA, LYVE1, BCL9, SMIM32, IKZF4, FHL3, PAOX, SALL1, TTYH3, SETD6, APC, CCN2, GABRP, HCN1, ROBO1, VARS1, THEMIS, TSPAN18, SLITRK5, TRPC5, SLITRK4, LRTM2, SCT, SEMA6D, RIPPLY3, DENND3, ARHGAP44, SLC6A19, SPI1, SLC6A1, C10orf143, FGFR3, CADPS2, FOXC1, SYT7, HOXB3, CFAP251, GJA4, GP1BA, DIO3, GRIP1, MAFK, FDFT1, APOLD1, AHNAK2, HDAC4, ST3GAL2, ZNF300, QPCT, EVC2, ALKAL1, ZKSCAN7, PCDHGC4, IGFL1, TFF1, TMEM240, TRPM2, KCNA1, ZIC3, PFKP, HIF3A, ACADL, TLX2, WWC3, EN1, SFRP2, GNA12, FLOT1, MYH4, LMO2, CRTAC1, VAMP3, MORC1, DAXX, PPFIA1, AACS, LRRC3B, RGS7BP, KL, MBP, UBE2J2, RADIL, MSH4, HES3, ARHGAP24, HOXA5, LRRC18, VIPR2, SLC35F4, NFE2, NKX2-1, PLPPR5, GLI2, DYRK1B, OR51L1, COL6A5, EDN3, KCNH6, PIWIL4, ZNRF4, TLR7, MMAB, NLRP11, ADCY8, CRK, FAR2, FCRL3, SATL1, CRYBA2, ADRA1A, CUZD1, HSD17B8, C19orf25, RAX, INSYN2B, RFLNB, CRMP1, GADD45B, CACNA1G, NRG1, FEZF2, PSMD6, CDH6, CADM2, CYP27A1, RASGRF1, KCNMA1, SPTBN4, MARCHF10, CFAP44, CRACDL, MAGEC1, ACBD4, CCM2, CPNE6, HMGB4, RNF141, PLEKHA5, SHROOM2, CLYBL, CNGB1, NLGN1, NXPH2, TENM4, GRM6, SH2D3C, SLFN12L, MYO7A, RTP5, BSCL2, CBR1, GCM1, CA3, MX1, FBXO41, PDCD1, FBN2, CNGA3, LHPP, LMF1, RP1L1, A2ML1, CALN1, CACNG8, DEFB135, ZNFX1, HIVEP3, CALD1, NRG4, A1BG, TACR3, PUM1, AKR7L, EIF4E1B, HOXA9, MYOM2, LIMD2, OR5D18, MCF2L2, MICB, LARP1, GUCY2D, GRIN1, CCDC33, PAX9, CNPY1, SHISA3, HS3ST2, PLCH1, PTGDR, C1QL1, TOR4A, GRIK2, COL6A2, ZNF804B, KIF26B, RGS14, PRR19, PSMB11, SETD3, NDRG4, DIP2C, TACSTD2, STXBP2, DTX1, ITPRIP, PITPNM2, VSTM5, AMOTL1, CYBA, TRABD2A, KDM6B, FAM53B, ADGRB2, SHISA2, TNFRSF18, ICAM3, RGL3, RAB34, ADRB3, VAX2, OPRM1, NEXMIF, RASSF1, TTLL8, PLPPR3, RPTOR, SLC4A7, OBSCN, HPSE2, ZNF282, COASY, SLC22A2, ZNF727, SNTG2, HTR1A, FOXI2, CCK, PACRG, MARCHF3, TRIM39-RPP21, BCL6B, FREM3, DLX5, FGR, CACNA1A, BAIAP2, MSC, CES5A, C3orf62, IQSEC2, KRTAP21-1, AHSP, GJD2, ARHGAP36
